Paper: PMC13550395
Source: Rummagene, which extracts columns of genes from supplementary tables. Genes are given as human symbols even where the study used another organism, and not in the table's order.

Column: v1.xml-Table_1-DUB
Genes (20): UCHL1, OTUB1, USP24, COPS5, USP7, USP30, USP20, OTUD5, USP31, USP3, USP18, USP11, USP19, USP22, USP8, BAP1, ZRANB1, USP5, USP14, USP2

Column: v1.xml-Table_1-Target_protein
Genes (12): ACOT7, NCOA4, FASN, FABP5, GPX4, MDM2, SCD, SLC7A11, CAV1, ACSL4, TOMM40, YBX3
